Source: Rummagene, which extracts columns of genes from supplementary tables. Genes are given as human symbols even where the study used another organism, and not in the table's order.

Genes (8): CA9 PODXL GSTA1 CAVIN1 MMP9 CEBPA PCBD1 DKK4
Column: ijms-22-08430.nxml--mRNAs
Caption: biomarkers has been proposed. EV-associated biomarkers investigated for ovarian cancer diagnosis are reported in **Table 6**  EV-associated biomarkers investigated for ovarian cancer diagnosismiR-21miR-145miR-145-5pmiR-126miR-92aLet7-bmiR-320miR-375miR-720miR-205miR-205-5pmiR-200amiR-200bmiR-200cmiR-1290miR-141miR-373miR-30dProteinsEGFRSerpin B5Serpin C1APOEEpCAMFGAFASNS100A14S100A2MYH11CLCA4IVLCD109NNMTENPP3PlasminogenC1qPCNATUBB3CLDN3ERBB2L1CAMHSP70LBPFGGGSNHGFSTAT3IL6AKT1FAM49BCLIC4LTFSNX3URP2MAP IIClaudin-4TrkBCOL5A2LPLsE-cad

Genes (32): AKT1 FGA CLIC4 STAT3 LTF S100A2 MYH11 CLDN3 CYRIB HSPA1A APOE S100A14 CD109 GSN ENPP3 COL5A2 EGFR NNMT LBP IL6 PCNA FGG FERMT3 ERBB2 HGF SNX3 TUBB3 IVL FASN LPL L1CAM CLCA4
Column: ijms-22-08430.nxml--miRNAs

Paper: PMC8395117
